Paper: PMC6379143
Source: Rummagene, which extracts columns of genes from supplementary tables. Genes are given as human symbols even where the study used another organism, and not in the table's order.

Column: v1.xml-TABLE_1-Unnamed_0
Genes (15): ACTB, APOL1, C1QA, C1R, C1RL, F13A1, FN1, FRMPD1, ITIH1, ITIH2, JCHAIN, L1CAM, PON1, SERPINF2, STK36
